Paper: PMC9218361
Gene lists read by software from the paper's tables and supplementary files (Rummagene). Names were converted to human gene symbols, whatever the organism studied; row order is not kept.

Column: fmed-09-829267.nxml--Unnamed_0
Caption: temperature, coagulation, procalcitonin, renal, and liver function laboratory markers were measured, as shown in **Table 1**  Body temperature, blood routine examinations, and procalcitonin (D1–D9)†D1D2D3D4D5D6D7D8D9
Genes (6): ACKR2 CENPX DIO2 DIO3 MAB21L3 UBA7
